Paper: PMC9806337
Gene lists read by software from the paper's tables and supplementary files (Rummagene). Names were converted to human gene symbols, whatever the organism studied; row order is not kept.

Column: DataSheet_1.xlsx-Table_S1-Unnamed_2
Caption: CFX using the SensiFAST SYBR® No-ROX Kit (Meridian Biosciences) with the selected primers ( **Supplementary Table 1**)  Click here for additional data file
Genes (15): ABCG2 BCL2 CASP7 ERBB4 ESR1 FGFR2 FN1 GAPDH HES1 MMP16 MMP9 NOTCH1 PCNA RET TP53

Column: DataSheet_1.xlsx-Table_S2-Unnamed_9
Caption: CFX using the SensiFAST SYBR® No-ROX Kit (Meridian Biosciences) with the selected primers ( **Supplementary Table 1**)  Click here for additional data file
Genes (893): ABCA12 ABCC3 ABCD3 ABCG1 ABHD10 ABHD11 ABHD12 ABHD15 ABLIM3 ACADL ACBD3 ACKR3 ACSL1 ACTA2 ADAM22 ADAMTS6 ADGRE1 ADGRF4 ADGRL2 ADPRH ADRB1 AFF3 AFG3L2 AHRR AKAP13 AKAP9 AKNAD1 AKR1C1 ALDH1A3 ALDH3B2 ALDOC ALG10 AMBP AMIGO2 AMOTL1 ANKEF1 ANKIB1 ANKRD30A ANKRD44 ANLN ANXA9 APBB2 AREG ARF5 ARHGEF2 ARHGEF28 ARID5B ARL3 ARSD ASAP1 ASMTL ASTN2 ASXL2 ATAD2 ATG7 ATP10D ATP11B ATP2A3 ATP2B1 ATP7A ATP7B ATPSCKMT ATXN1 B3GALNT2 B9D1 BACE1 BAG3 BAMBI BAX BBS9 BCAT1 BCCIP BCL9L BET1 BHLHE41 BLNK BLZF1 BMP8B BMPER BMPR1B BRCA2 BRD9 BROX BRWD3 BTG3 BUD23 C14orf132 C1GALT1 C1orf21 C1orf226 C21orf91 C3 C3orf38 C3orf70 C4orf33 C5 C5orf22 C5orf24 C8orf82 CA8 CAB39L CABLES1 CACNG4 CALML5 CAMK1D CAMK2D CAMK2N1 CAPN14 CAPN8 CASD1 CASP4 CBX5 CCDC126 CCDC127 CCDC6 CCDC83 CCDC88C CCNL1 CCNYL1 CCSER2 CCT5 CCZ1B CD163L1 CD36 CD59 CDC25A CDH26 CDH3 CDK6 CDKL5 CDKN2B CEBPG CENPV CFAP206 CHAC1 CHDH CHN2 CIRBP CISD2 CITED1 CLCN3 CLCN4 CLDN12 CLDN3 CLDN4 CLEC7A CLIC4 CLINT1 CLIP1 CLMN CLN5 CLN8 CLPTM1L CLTA CLU CMBL CMPK2 COL12A1 COL1A1 COL27A1 COL28A1 COL4A3 COL4A5 COL4A6 COPS9 COTL1 COX15 CP CPE CPEB4 CPNE4 CRABP1 CRISP3 CRISPLD1 CROT CSGALNACT1 CSRP2 CST6 CSTF2T CTNND2 CTSO CXCL12 CYB5B CYBRD1 CYRIB DACH1 DAP DBF4 DCAF4 DCLK1 DCPH1 DCUN1D1 DDAH1 DDIT3 DDO DEGS1 DENND2C DENND4A DENND5B DGAT1 DGKH DIDO1 DISP1 DKK1 DLC1 DLL1 DLX2 DMTF1 DNAJB1 DNAJB4 DNAJC21 DNAJC3 DNMT3A DOCK8 DPY19L1 DPYD DRC9 DROSHA DUSP10 DUSP2 DUSP3 DUSP4 DYNC1I1 EDEM3 EDIL3 EDN1 EFCAB13 EGFR EGR3 EIF5 EIF5A2 ELAPOR2 ELK3 ELK4 ELL2 ELOVL2 ELOVL6 EML5 EMP1 ENC1 ENPP4 ENPP5 ENTPD1 ENTREP1 EPAS1 EPB41L2 EPB41L5 EPHA4 EPHA7 ERAP1 ERBB4 ERCC4 ESCO1 ESR1 ETNK2 EXOC3 EYA4 F8 FABP5 FAM117A FAM13C FAM3C FARSB FAS FASTKD3 FBN2 FBXL20 FBXO3 FCMR FGF13 FGFBP2 FGFR1OP2 FGFR2 FGFR4 FLVCR2 FN1 FNIP1 FNIP2 FNTB FREM2 FRMD5 FRMD7 FSIP1 FYCO1 FZD1 GABBR2 GALC GASK1B GATAD1 GBP1 GBP2 GBP3 GCHFR GDAP1 GDPD1 GDPD3 GEM GFPT1 GFRA1 GFUS GGT6 GHR GIMAP2 GLCE GLS GMCL1 GNB4 GOLM1 GOSR2 GPAT3 GPATCH2 GPC6 GPR143 GPR87 GPRC5A GPX8 GRAMD1C GRAMD2B GREB1 GRHL3 GRSF1 GSAP GSK3B GUCY1A2 GULP1 GXYLT2 GYS1 H2AC17 H2AC8 H4C8 HACD3 HACD4 HDAC11 HDGFL3 HELLS HERC4 HERPUD2 HHIPL2 HILPDA HIP1 HIVEP3 HLA-B HLA-C HLA-DQB1 HMGCS1 HMGN5 HNRNPD HNRNPH1 HOXB7 HPS3 HSPA2 HSPB1 HSPB8 ICE1 ID2 IDI1 IDS IFI27 IFI35 IFIH1 IFIT2 IFIT3 IFTAP IGF1R IGSF5 IKZF2 IL15 IL1R1 IL20 IL24 IL7 IMPA1 INPP4B INPP5F IRF2BP2 IRS2 IRX2 IRX3 IRX4 ISOC2 ISYNA1 ITGAE ITGB4 ITGB5 ITPKB ITPR1 JMJD1C JPH1 JPH3 KCMF1 KCNAB1 KCNJ13 KCNJ3 KCNJ8 KCNK5 KCNS3 KCTD1 KCTD12 KCTD6 KIAA0513 KITLG KLF7 KLHDC10 KLHL29 KLHL7 KLRG2 KMO KMT2A KRIT1 KRT13 KRT15 KRT80 KRTAP3-1 KYNU L1CAM LACTB LASP1 LAT2 LCP1 LHFPL6 LIG1 LIG4 LIPA LMBRD2 LMO2 LMO7 LMTK2 LNPK LOXL3 LPAR5 LPAR6 LPCAT1 LPGAT1 LRP12 LRP1B LRRC37A3 LRRFIP1 LTBP1 LTBP3 LTN1 LUC7L3 LXN LYPD1 LYST MACC1 MACROH2A1 MAFB MAGI2 MAGT1 MALRD1 MAML3 MAN1C1 MAP2 MAP3K20 MAP7D2 MAP9 MAPK8 MAPRE2 MARCHF6 MARCKS MARVELD2 MATCAP2 MATR3 MBNL2 MBNL3 MCC MCTP1 MED1 MED10 MED13 MED30 MEF2A MEST METTL4 MGAT4A MGLL MGP MICALL2 MICB MKI67 MMP16 MPHOSPH9 MPPED2 MPZL2 MR1 MRPL36 MSMO1 MTERF1 MTHFD2 MTRR MUC20 MUC5B MYB MYBL1 MYL6B MYO10 MYO1B MYO5A MYOF MYRFL NAB2 NADK2 NANOS1 NAP1L2 NAT14 NBPF1 NBR1 NCAM2 NCBP3 NCOA1 NDUFS6 NECTIN2 NEU1 NEURL1B NEXMIF NFAT5 NFIA NFIB NGEF NKTR NLRC5 NME7 NPHP3 NPL NPY1R NPY5R NR2F2 NR4A2 NRG2 NRIP1 NRK NRP1 NRXN3 NSUN2 NTN1 NUDT16 NUDT7 NUPR1 NXN OBSL1 ONECUT2 OPLAH OPN3 OPTN OTULIN OVOL2 PABIR1 PACSIN3 PAPSS2 PARD6G PCED1B PCK2 PCLO PCNX2 PCP4L1 PCTP PDCD6 PDE10A PDK4 PDLIM3 PDLIM5 PDLIM7 PDP1 PDZK1 PEA15 PERP PEX1 PGCKA1 PGLYRP2 PGM2L1 PGR PHAX PHF20L1 PHLDA1 PHTF2 PIBF1 PIK3R3 PIP5K1B PKIB PLEKHA1 PLEKHB1 PLEKHF2 PLEKHS1 PLSCR4 PLXDC2 PMEPA1 PNKP POFUT4 PON2 PPM1E PPM1K PPM1L PPP1R9A PPP1R9B PPP2R3B PRAG1 PRKCA PRKD1 PRLR PROCR PROS1 PRPF31 PRR3 PRSS16 PRTG PSMB8 PSMB9 PTCD3 PTEN PTER PTPN12 PTPN21 PVALB QPCT QPRT RAB29 RAB30 RAB31 RABGEF1 RAD1 RAI2 RAMP1 RAP2A RAP2C RAPGEF2 RAPH1 RARA RASEF RBAK RBM12B RBM24 RBM25 RBM48 RBMS1 RECQL4 REEP3 RERG RET RETREG1 RHBDD2 RIMS2 RIN2 RMDN2 RMND1 RMND5A RNASEL RNF213 RNFT1 RPH3AL RPIA RPRM RSBN1L RTP4 RUVBL2 S100A4 S100A6 S100A8 S1PR3 SACK1A SACK1B SACS SALL4 SAMD12 SAMD9 SAMD9L SC5D SCAMP1 SCD5 SCIN SCPEP1 SCUBE2 SDC2 SDCCAG8 SDHA SEC14L1 SEC22C SEC24D SEL1L3 SEMA3C SEMA3E SERPINA3 SERPINI1 SERTAD2 SESTD1 SETBP1 SF1 SFMBT2 SFR1 SFXN2 SGK1 SGMS2 SGPP1 SH3BGRL SHANK2 SHFL SHISA9 SHMT2 SIAH2 SIKE1 SIN3B SKAP2 SKIL SLC12A6 SLC16A1 SLC16A6 SLC16A7 SLC18B1 SLC1A4 SLC23A1 SLC24A3 SLC25A13 SLC25A40 SLC26A2 SLC27A5 SLC27A6 SLC2A13 SLC31A2 SLC43A1 SLC4A7 SLC5A3 SLC6A14 SLC7A11 SLC7A8 SLC9A1 SLC9A7 SLF2 SLITRK6 SMAD5 SMAD9 SMC5 SMIM5 SMURF2 SNTB2 SNX16 SOAT1 SOCS3 SOCS6 SOWAHC SOX2 SOX3 SOX4 SOX9 SP100 SP3 SPAG9 SPECC1 SPEF2 SPIN3 SQLE SQSTM1 SRD5A1 SRD5A3 SREBF1 SRR SSX2IP ST3GAL5 ST8SIA4 STAT1 STC2 STK4 STOX2 STS STXBP4 STXBP5 STYXL1 SUB1 SUGT1 SULF1 SVIL SYNM SYNPO2 SYTL2 TACC1 TAPBP TARS3 TC2N TDO2 TEAD2 TERF2 TES TET2 TEX9 TFAP2A TFDP2 TFF1 TFF2 TFF3 TFPI TFPI2 TGFB1 THRB THRSP THSD4 TIA1 TIAM1 TIMM8A TIMP2 TINCR TLCD2 TLE1 TM4SF1 TM7SF2 TMC5 TMCC1 TMEFF2 TMEM129 TMEM170A TMEM248 TMEM260 TMEM47 TMEM60 TMOD2 TMPRSS3 TNFRSF11B TNFSF10 TNIK TNKS2 TNPO3 TOR1AIP1 TOX3 TP53INP1 TPBG TPD52 TPK1 TPST1 TRIM38 TRIM5 TRIM6 TRIO TRIP13 TRPC1 TSPAN5 TTC39C TYW1 UBE2E2 UGCG UGT3A1 UHMK1 UPK2 UPK3B USP38 UTP23 VAMP4 VAPA VCAN VPS41 VPS50 VTI1A VWA5A WDR26 WDR27 WDR35 WDR54 WDR90 WIPF1 WIPI1 WLS WSB1 XAF1 XG XPOT XRN1 YME1L1 ZBTB2 ZFP36L2 ZFP90 ZFR ZMAT1 ZMYM2 ZNF107 ZNF114 ZNF117 ZNF124 ZNF253 ZNF257 ZNF365 ZNF428 ZNF43 ZNF430 ZNF431 ZNF506 ZNF595 ZNF618 ZNF622 ZNF652 ZNF670 ZNF678 ZNF682 ZNF703 ZNF711 ZNF880 ZNF883 ZNFX1

Column: DataSheet_1.xlsx-Table_S3-Unnamed_9
Caption: CFX using the SensiFAST SYBR® No-ROX Kit (Meridian Biosciences) with the selected primers ( **Supplementary Table 1**)  Click here for additional data file
Genes (985): ABHD2 ABR ACACB ACKR5 ACOX1 ACOXL ACR ACRV1 ACTB ADA ADAM10 ADAMTS2 ADD2 ADGRL4 ADH1B ADRA1D ADRB1 AEBP1 AFF3 AGFG1 AGPS AK5 AKAP1 AKAP10 AKR1C1 AKT2 ALB ALG12 ALOX12 AMBP ANGPTL3 ANGPTL8 ANK1 ANKH ANKMY1 ANO2 ANO3 ANTXR1 ANXA10 ANXA6 APAF1 APBA2 APC2 APOBEC3G APOBR APOC1 AQP3 AQP9 ARC ARHGAP26 ARHGDIB ARMCX4 ARRB2 ARTN ASB4 ASCL2 ASIC4 ASPH ATAT1 ATN1 ATP4B ATP6V1A AZU1 B3GNT2 BAIAP3 BBLN BBOX1 BCAM BEND5 BICD2 BICDL1 BIN1 BIRC7 BLK BMP1 BMP15 BMP4 BMP5 BMP8A BMP8B BPY2 BRCC3 BRINP3 BRIP1 BTN3A3 C8G CA1 CA12 CABP1 CACNA1D CACNA1G CACNA1H CACNA1I CACNB1 CADM4 CALCB CALD1 CAMK4 CAPN3 CAPRIN1 CARD14 CASP1 CASP2 CAST CAV1 CAV2 CAVIN1 CBX4 CC2D1A CCDC144A CCDC28B CCL27 CCL5 CCN2 CCN6 CCNE2 CCNG2 CCNK CCNL2 CCR4 CCR7 CCR8 CCR9 CCT2 CD1E CD34 CD44 CD52 CD79A CD82 CDC25C CDC42 CDC42EP2 CDC42EP4 CDC5L CDCP1 CDH1 CDH18 CDHR5 CDIP1 CDK10 CDK13 CDK2 CDKN1C CDX1 CDX2 CEACAM1 CEACAM6 CEACAM7 CEBPE CELF3 CENPT CFAP69 CFAP70 CFB CFH CHD9 CHI3L1 CHN2 CHRNA3 CHRNA4 CHRNE CHST3 CLC CLCA4 CLIC2 CLTC CLTCL1 CNGB1 CNOT2 CNOT4 CNR1 CNTNAP2 COL14A1 COL19A1 COL21A1 COL7A1 COLEC12 CPNE7 CR1 CRABP2 CRAT CREB3L1 CSF3R CSH1 CSHL1 CST7 CT55 CUEDC1 CXCR4 CXCR5 CXXC4 CYB561 CYP11B2 CYP26A1 CYP2E1 CYP2F1 CYP3A43 CYP46A1 CYRIA CYRIB DBT DCAKD DDIT3 DDX28 DEFA4 DEFB1 DEFB126 DEPP1 DGCR6L DHPS DHX34 DIO2 DIRAS2 DIRAS3 DLG4 DLK1 DLX6 DNAJB4 DNALI1 DNASE2 DNASE2B DNM3 DOT1L DPF1 DRC11 DRD2 DSCC1 DTNA DTX3 DUSP10 DUSP6 EBP ECM1 EDA EDDM3A EDNRB EEF1AKMT2 EEF1D EFEMP1 EFHC2 EFNA5 EHD2 EHF EHMT2 EIF1 EIF2S3 ELL2 ELOA2 ENO1 ENPP2 EPAS1 ERAP2 ERBB4 ESR2 ETV1 ETV4 ETV5 EXOSC2 EYA1 EYA4 F9 FABP1 FAIM2 FAM110D FAM149A FARSA FAS FASLG FAT1 FBLN1 FBLN5 FBXL18 FCGR3B FGA FGF16 FGF18 FGF2 FGF5 FGFR2 FH FHL1 FHL2 FKBP15 FKBP4 FLNC FLOT1 FMO5 FN1 FNDC8 FOXI1 FOXJ1 FOXRED2 FRY FSHR FUT2 FXYD2 FZD5 FZR1 GABBR2 GABRA5 GABRD GADD45B GALK1 GALR1 GART GAS2 GAS6 GATM GBA3 GBP1 GCAT GCM2 GDF3 GGA2 GK GLIPR1 GLP1R GLUL GLYR1 GMPR GNAL GNAO1 GNAT3 GNG11 GNG3 GNG7 GP5 GP6 GPATCH4 GPC3 GPC5 GPER1 GPNMB GPR12 GPR183 GPR21 GPR31 GPR65 GREM1 GRIN1 GRIN2B GSDMD GSDME GTF2A1 GTPBP1 GUCA2A GUCA2B GUCY1B1 GULP1 GZMH HAP1 HEG1 HEMK1 HERC4 HES1 HFE HGF HHLA2 HIC2 HLA-B HLA-C HLA-G HMG20B HMGA2 HMHB1 HNRNPH1 HNRNPM HOXB5 HOXD1 HOXD13 HOXD9 HPCAL1 HPGD HPS1 HR HRH2 HSD11B1 HSF2 HSP90AA1 HSP90AB1 HSPA6 HSPD1 HTR1D HTR4 HYAL1 IDH3G IDS IFFO1 IFI27 IFI44 IFI6 IFIH1 IFIT1 IFNA5 IFNA7 IGFBP5 IGLL1 IL12A IL12B IL17RC IL18RAP IL19 IL2RA IL36A IL36R IL5 IL5RA INPP4A INSL6 INVS IPCEF1 IRAK3 IRF8 ITGA2B ITGA7 ITGA8 ITGB3 ITPR1 ITPR3 IZUMO4 JAK2 JPH3 JUND KANK3 KCNA4 KCND2 KCND3 KCNE1 KCNE4 KCNJ13 KCNJ6 KCNJ8 KCNK1 KEL KIAA0408 KIAA1549L KIF26B KIF5C KIFC3 KIR2DL2 KLF3 KLF9 KLHL1 KLHL3 KLK2 KLK3 KLRD1 KLRF1 KMT2B KMT2D KPLCE KRAS KRT20 KRT24 KRT6B KRT81 KRTAP1-3 KRTAP5-9 KSR1 KYNU LAMA2 LAMA4 LAMB1 LAMC3 LAMP5 LAPTM4B LARGE1 LCP1 LCP2 LHFPL6 LIFR LIG3 LILRB3 LIMK2 LMO2 LOXL2 LPA LRCH4 LRIG1 LRRC23 LRTM1 LSM4 LTB LTBP3 LYVE1 LYZ LYZL6 LZTS3 MACROH2A1 MAGEA12 MAGEA6 MAGI2 MALL MAN1A2 MAP1B MAP2K2 MAP3K7 MAP4K1 MAPK11 MAPK13 MAPRE2 MARCHF6 MAT1A MAX MBNL2 MBP MBTPS1 MBTPS2 MCF2 MCF2L MCF2L2 MCM3AP MCPH1 MCTP2 MDM2 MECR MED24 MED27 MEF2C MEGF8 MFAP5 MFSD6 MIA2 MILR1 MMP14 MMP16 MMP24 MMP25 MMP28 MMP3 MOCS1 MORN1 MPDU1 MRAS MRE11 MS4A2 MSH6 MSMB MST1 MTNR1B MUC3A MUC5AC MX1 MYL2 MYL4 MYLIP MYO15B MYRF MYT1 N4BP2L1 NAB2 NACAD NADK NAGA NAGLU NALF1 NAV3 NCAM1 NCKAP1L NDRG2 NEB NECTIN1 NFASC NFE2 NFIB NLRP2 NMT1 NOL12 NPAS3 NPHS1 NQO1 NR0B1 NR2E3 NR2F1 NR4A1 NR5A1 NR6A1 NRSN2 NRXN1 NSG1 NT5DC2 NTRK2 NTS NUCB1 NUP50 NUP62 NYNRIN OAS1 OGT OLFML3 OMD OPRL1 OR11A1 OR2H1 OSBPL3 P2RX1 P2RX6 P2RX7 P2RY13 P2RY6 P3H3 P4HB PAK3 PAK5 PARVB PATZ1 PAX3 PBXIP1 PCDH11X PCDHA10 PCDHGA8 PCDHGB6 PCNX2 PDC PDE10A PDE2A PDE4A PDE7B PDLIM7 PDSS2 PDX1 PEG3 PGD PGF PGRMC1 PHF3 PHF7 PICALM PIGC PIK3C2G PIK3CG PITX3 PIWIL1 PKIA PKLR PLA1A PLA2G5 PLAAT1 PLAC1 PLAT PLAU PLCB1 PLCH1 PLEK PLEKHH3 PLPPR3 PLXNA2 PLXNC1 PMEL PMP22 PNMT PNPLA2 POFUT2 POLM POPDC2 POU3F1 POU4F2 PPARA PPIF PPP1R14D PPP1R2 PPP1R3C PPP2R1B PPY PRDM11 PRDM13 PRDM5 PRDX2 PRKAA2 PRKACG PRKCB PRKCH PRKN PRL PROC PROP1 PRP4K PRRX2 PRSS12 PRSS8 PSAP PSEN1 PSG2 PSG6 PSORS1C1 PSORS1C2 PSTPIP1 PTCH2 PTGDS PTGER1 PTGER3 PTGFR PTGIS PTP4A3 PTPN11 PTPN22 PTPN7 PTPRB PTPRC PTPRCAP PTPRN2 PTPRR PVRIG PYGM PYGO1 RAB3B RAB40B RAB40C RALB RALGAPA1 RANGAP1 RAP1GAP RASGRP1 RBBP4 RBFOX2 RBP1 RBP3 RCN3 RELA RERE RET RGR RHBG RHEB RNASE1 RNASE4 RNF8 ROR1 RPL27A RPL35A RPL38 RPS11 RRAGD RREB1 RRP12 RS1 RSAD2 RUNX2 RXRB S100A1 S1PR1 SAFB SAMD4A SAP30 SCG3 SCN10A SCN2A SCN8A SCTR SDC3 SDHD SELPLG SENP7 SERPINA1 SERPINA5 SERPINB13 SERPINB4 SERPINB7 SERPINE1 SERPINF1 SETD1A SFTPB SGCD SHC2 SHOX SIAH2 SIGLEC1 SIM2 SIRPG SKAP2 SKI SLC12A4 SLC13A1 SLC13A3 SLC13A4 SLC16A1 SLC16A10 SLC17A1 SLC18A1 SLC19A3 SLC1A2 SLC1A6 SLC1A7 SLC20A2 SLC22A4 SLC22A6 SLC24A1 SLC25A1 SLC26A1 SLC26A3 SLC2A1 SLC30A10 SLC30A4 SLC30A6 SLC34A1 SLC35E3 SLC38A7 SLC3A2 SLC5A7 SLC6A11 SLC6A2 SLC7A8 SLC8A1 SLC9A2 SLCO1B1 SLCO5A1 SLFN12 SLITRK5 SMARCA1 SMARCA2 SMARCA4 SMC3 SMPD3 SMR3A SMR3B SNAP23 SNCA SOBP SOCS1 SOCS2 SOCS3 SORL1 SOX15 SOX2 SPAM1 SPART SPI1 SPIDR SPN SPP1 SPRR1B SPTBN2 SQLE SRSF1 SSTR3 SSX3 ST14 ST3GAL2 ST8SIA1 ST8SIA2 STAB1 STAP1 STAR STAT5A STC1 STIP1 STK3 STK38 STX11 SULF1 SULT1B1 SV2C SVEP1 SVIL SYCP1 SYN2 SYP SYT13 SYT17 SYT5 TADA2A TAF6L TAF9B TAL1 TARP TAS2R1 TBL1X TBR1 TBX10 TCF3 TCF4 TDO2 TDRD12 TEK TEX11 TFAP2B TFAP2C TFF3 TGFB1I1 TGM2 TGM4 THSD7A TK2 TKTL1 TLE6 TLX2 TM4SF1 TM7SF2 TMC6 TMED2 TMEM140 TMEM223 TMEM230 TMEM259 TMEM47 TMOD2 TNFAIP2 TNFRSF10B TNFRSF11B TNFRSF25 TNFSF18 TNFSF4 TNIK TNNT2 TNPO2 TPD52 TPH1 TPM2 TPSAB1 TRA2A TRAF1 TRAK1 TREH TREM2 TRIM14 TRIM23 TRIM3 TRIP10 TRO TRPC4 TRPC5 TRPC6 TRPM1 TSC2 TSC22D3 TSKS TSPAN3 TSPAN4 TSPY1 TTC38 TUBA4B TUBA8 TYMS U2AF2 UBE4B UCHL1 ULBP1 UNC45A UNC93A UPF3A URB1 USH1C USP2 USP22 UTY VAMP5 VDAC1 VDR VEGFA VGLL1 VIP VIPR2 VWA1 VWA7 WAPL WFDC1 WIF1 WIPF1 WNT4 WNT5B WNT7A WSB1 YBX3 ZBTB16 ZC3H15 ZCCHC14 ZCCHC4 ZEB2 ZFP36L1 ZKSCAN8 ZMYND11 ZNF157 ZNF174 ZNF214 ZNF215 ZNF280A ZNF287 ZNF343 ZNF556 ZNF667 ZNF721 ZNF749 ZNF771 ZNF780B

Column: DataSheet_1.xlsx-Table_S4-Unnamed_2
Caption: CFX using the SensiFAST SYBR® No-ROX Kit (Meridian Biosciences) with the selected primers ( **Supplementary Table 1**)  Click here for additional data file
Genes (67): ADRB1 AFF3 AKR1C1 AMBP BMP8B CHN2 DDIT3 DNAJB4 DUSP10 ELL2 EPAS1 ERBB4 EYA4 FAS FGFR2 FN1 GABBR2 GBP1 GGA2 GULP1 HLA-B HLA-C HNRNPH1 IDS IFI27 IFIH1 ITPR1 JPH3 KCNJ13 KCNJ8 KYNU LCP1 LHFPL6 LMO2 LTBP3 MACROH2A1 MAGI2 MAPRE2 MARCHF6 MBNL2 MMP16 NAB2 NFIB PCNX2 PDE10A PDLIM7 RET SIAH2 SKAP2 SLC16A1 SLC7A8 SOCS3 SOX2 SQLE SULF1 SVIL TDO2 TFF3 TM4SF1 TM7SF2 TMEM47 TMOD2 TNFRSF11B TNIK TPD52 WIPF1 WSB1
